Paper: PMC11187070
Gene lists read by software from the paper's tables and supplementary files (Rummagene). Names were converted to human gene symbols, whatever the organism studied; row order is not kept.

Column: 41598_2024_65035_MOESM2_ESM.xlsx-s_table2-Supplementary_Table_2_Basal-specific_ES_events
Genes (360): HNRNPA1 MRPS18C PPP2R2D DYNC1I2 CPSF7 TCF20 ZNF451 ANO10 TP53 NDUFV1 PHB2 USP54 DESI1 CAPZA2 DERA RNASEH2B HNRNPLL VAC14 POMT1 CUL1 VIPAS39 PREP DDX18 FUZ RPF2 GSTZ1 MTCH1 QTRT1 SF1 RDH13 RPL41 D2HGDH AP4B1 SYNCRIP SERPINB1 PRPF18 ITGB5 OSCP1 NUP160 B9D1 STK24 COA8 MAP3K7 NUMA1 YEATS2 ANTXR1 IFT38 PDE4DIP FIG4 UBA3 MMS19 ZNF317 NADK EED ALG13 GBP1 COQ3 BSDC1 MPPE1 TEP1 TMEM11 SNX7 MTOR PEF1 AKT2 FAM3C UXT CADPS2 TAMM41 SRSF11 CASD1 SH3YL1 PRKRA COPS3 GNPTAB PAXBP1 BABAM2 CRYZ ARSA NSUN6 IMPA2 PTER SLC5A6 TMEM39A WDR70 CPSF4 IFI27L1 PRPF38B WDR33 EML4 CADM1 ABITRAM CC2D1B NCKIPSD OFD1 EIF4H FAM193A PRPF40B MYBBP1A CYB561A3 MFF NFX1 USP3 TLK1 CD320 ENDOV AP1M1 DUSP16 VAPA TCEAL8 IFT46 DEAF1 SLC20A2 SUPT20H FKBP1A POLL PLSCR1 GTF2B POLR3H TIGAR MGST3 UBR2 NF2 IRF6 TFIP11 ENKD1 SNAP23 RPLP0 PRMT7 HIGD1A PAFAH1B2 DNAJC8 LRRC47 TMEM126A MTRES1 C2orf42 ERI1 VPS37A NCOR2 MED31 RBM25 TPD52L1 WWC1 ILRUN HEXD RIPK1 PPIL3 CDK5RAP2 AACS GSAP MEF2D TSC22D2 CDKAL1 FNBP1L TOLLIP WDR6 CLSTN1 NIPSNAP2 GSTM3 DCTD ARL5A ARHGAP18 SPRED2 OARD1 UCK2 PPP6R2 TJAP1 MPHOSPH6 LCP1 RBM17 C1QB LZTR1 NEK11 SETD4 NDUFA10 RBM3 RRAGB IFRD2 SUGT1 GAS2L1 METTL8 TMEM59 CEP104 ZC3H18 CXXC1 ICE1 SEC11A IFT27 ECI2 HMGN4 SPECC1L SMAGP MED23 TMEM126B DIS3L2 GPBP1L1 LRP10 ALKBH5 COG5 SLC44A2 MTF2 RWDD2B IMPDH2 GCDH HLA-DMB AHI1 ASH1L SCUBE2 PTPN2 ZNHIT6 DHRS4 PNPLA4 SYPL1 MOK PDCD6 TMEM63A ABI1 HS2ST1 PGD NAB2 RMP64 RALB EPN2 EIF3M IVNS1ABP TPP2 THADA LAMP2 BRD9 AKAP8 NCKAP1 TMEM248 FAF1 FAHD2B TTC3 S100A13 WDR43 DNTTIP2 CHD3 HERC4 LAMA5 HEXA SP100 RELA TMEM50B DCTN3 USP48 EBPL RARS2 SRPRA NQO2 TXN2 CC2D1A NUB1 KLC4 GRHPR NAXD MYL6 PITPNB ATG5 EI24 ZNF33A ARCN1 CIZ1 MAP2K4 MTSS2 THNSL2 HGSNAT ZMYM2 VMA22 TBC1D23 DGCR2 TIA1 TTC17 RARG PDS5B SPPL3 AUTS2 MARCHF7 DCAF8 FUNDC2 EMC1 TC2N SENP6 FCSK PILRB EIF4ENIF1 MKRN2 YY1 DHPS PKP4 ING4 STC2 NT5C3B NSUN4 COMT PRKACA TGFBI THUMPD2 REPS1 RPS21 ZFR RPA1 UBE2G2 SGSH SELENBP1 TM2D1 UFM1 SRBD1 SELENOO ZNF875 SMAD7 SMU1 ATP5F1A ATRN STPG1 SELENOW ARSD PGGHG SEMA4C UIMC1 ALAS1 TIMM23B PMM1 DERL2 QDPR POLG FURIN IQCB1 DPH7 LRRC75B ZNF821 HDAC3 POLR2E OAT GATD1 DECR1 NUDCD3 CTSS SNX17 IRX3 CREM SELENOF SFT2D1 UBOX5 FLOT2 TMEM14C KCMF1 DYNC2I1 HIF1A NRF1 HMGCL TBC1D8 SMCHD1 FIS1 RIOK1 ZMYND11 ACOX3 POLR2J3 NINL

Column: 41598_2024_65035_MOESM2_ESM.xlsx-s_table3-Supplementary_Table_3_LumA-specific_ES_events
Genes (232): IMPA2 OFD1 DPH7 POLG PDCD2 THNSL2 NIPSNAP2 REPS1 TMEM126B IFI27L1 PKP4 EI24 VMA22 IFT74 DSTN UBR2 CC2D1A SCUBE2 VPS37A GSTZ1 RPLP0 CADM1 AP2A2 PRPF38B NUDCD3 ZNF496 ARSA ITGBL1 PHACTR4 METTL8 FNBP1L SUPT20H SLC44A2 OSCP1 OARD1 ITGB5 ANKZF1 DERL2 PPP4R1 AP1M1 DPH5 NSUN4 UBE2Q2 PPP6R2 ZSWIM8 TMEM248 FUZ HIF1A CREBBP COPS3 AP4B1 PPP2R2D COQ6 SIKE1 IFRD2 SEC63 TTC3 RARG HSD17B14 EIF4H TPD52L1 CADPS2 MGMT NPIPA5 PGD HGSNAT SLC71A1 BABAM2 CHD3 SH3BGR FBXO4 PDS5B FLOT2 PLSCR1 S100A13 DDX39B KDM5A TMEM63A KLHDC4 TTC17 DHPS BRD9 ING4 PRPF18 QDPR MYL6 LRRC75B MOK DIS3L2 TAMM41 PRKACA NAB2 THUMPD1 LZTR1 HIGD1A SAP18 IQCB1 PAXBP1 HMGCL PILRB SETD4 PDE4DIP KRIT1 SNAP23 ALG14 MYBBP1A NQO2 CEP104 RWDD2B IFT46 NCOR2 IL13RA1 MYO1B ZMYND11 HSCB PPP1R13B QRSL1 ZNG1F DNTTIP2 ALG13 MTO1 ZNF821 D2HGDH CUL1 CXXC1 MED12 SPIN1 CIZ1 POMT2 SRSF11 UCK2 POP5 ICE1 SELENOF MATR3 SENP6 TIA1 CRYZ MTRES1 NUMA1 NUB1 UIMC1 BRPF1 MFF ANO10 PRKRA IKBIP TNFSF13 SEC11A CLSTN1 ITGAE BAP1 CDK5RAP2 MMS19 ABI1 MTF2 SH3YL1 RBM3 C1QA MEF2D TMEM50B STK24 EBPL POLR3H MAP3K7 NUP42 RMP64 PDCD6 RNASEH2B NADK RBM25 SMU1 DUSP11 CPSF7 USP54 RPL41 COA8 MPPE1 ACD GSTM3 PEF1 RBM17 DECR1 GATD1 RPSA HEXA TSC22D2 NF2 PRMT7 ZNF317 MTCH1 SMAP1 MARCHF7 CREM IFT27 MTSS2 WWC1 ATG5 GBA2 YEATS2 ZCCHC7 ZC3H18 CREBZF OS9 FKBP1A POLL DDX51 UBA3 EPN2 LAMA5 SP100 DNAJC8 HLA-DMB RRAGB UBOX5 SELENBP1 YY1 TBC1D23 DYNC1I2 TMEM14C TLK1 RELA DGCR2 SLC66A3 MPHOSPH6 SLC5A6 C12orf75 MT1F MAP3K1 CDC26 TRMT61B SELENOW

Column: 41598_2024_65035_MOESM2_ESM.xlsx-s_table4-Supplementary_Table_4_LumB-specific_ES_events
Genes (127): GPBP1L1 SUGT1 PRMT7 PPP1R13B TAMM41 TCEAL8 THUMPD2 SNX17 VTI1A SMCHD1 NPIPA5 IL13RA1 HEMK1 TCF20 TMEM11 CADPS2 ITGB5 IFRD2 IMPDH2 TRMT61B PNPLA4 MPPE1 USP48 SENP6 SP100 POMT2 SELENOF TC2N GALK2 AKAP9 EED OS9 DERL2 PLSCR1 HNRNPA1 POLG SEC11A IKBIP PRPF40B SYNCRIP ALG13 PRPF38B TMEM129 OFD1 CYB561A3 KDM5A CDK5RAP2 DECR1 RPL41 MTSS2 PKP4 CHD3 REPS1 MPHOSPH6 COQ3 TRNAU1AP MYO1B GNPTAB FLOT2 ACD THADA IQCB1 UCK1 VIPAS39 CPSF7 TMEM50B DERA ZMYM2 HGSNAT CIZ1 ALAS1 MICU2 SLC44A2 RAB4A CADM1 FNTA NUB1 NUMA1 VPS37A NAXD SLC66A3 MGMT TBC1D23 DHRS4 UBA3 PHACTR4 DPH5 MEF2D MATR3 COMT SEMA4C SCUBE2 NCOR2 STK24 SELENBP1 DGCR2 EI24 MAP3K7 RB1 CLPX CDC26 DYNC1I2 GPX4 MMS19 RTN2 HSD17B14 TIA1 SH3YL1 ZMYND11 COQ6 CLSTN1 ITGAE ACOX3 EBPL MFF C12orf75 TMEM126A GSTZ1 SELENOW QTRT1 ZC3H18 TGFBI TPP2 PPP6R2 TTC3 NIPSNAP2 MARCHF7

Column: 41598_2024_65035_MOESM2_ESM.xlsx-s_table5-Supplementary_Table_5_Her2-specific_ES_events
Genes (62): EIF4H EED SETD4 CLSTN1 RRAGB AUTS2 FTL SH3YL1 CUL1 SRSF11 IVNS1ABP NT5C3B ABI1 C1orf162 NAXD FIS1 TC2N SELENOW SENP6 CIZ1 C12orf75 HIGD1A MED31 IFT46 SELENOF STC2 ITGB5 ORMDL1 GPX4 SUGT1 MPHOSPH6 C2orf42 LRRC75B MFF TMEM39A UBA3 THUMPD2 RPSA SLC5A6 PLSCR1 COQ6 IL13RA1 BRPF1 ACOX3 DERL2 RBM25 ZFR ANO10 AKAP8 CADPS2 IFRD2 BABAM2 MYL6 NAGLU MRPS9 WDR45 PDCD2 NPIPA5 KDM5A TMEM248 IFT27 ZNF33A

Column: 41598_2024_65035_MOESM2_ESM.xlsx-s_table6-Supplementary_Table_6_Basal-specific_A5_events
Genes (106): PARP6 MAP1LC3A HLA-DMA HLA-DPB1 MFF CD4 TIMM21 NUCB1 POM121 CDK11B PEX6 INPP5E PICK1 INF2 MRPS18C ZNF384 MIB2 MAP2K7 RBM48 CLASRP GRHPR STAT2 NOTCH3 SRRM1 TOMM20 UBR4 USP48 TMEM126A CDK10 FBXO44 ZNF512 CPSF7 PMM1 RAF1 PON2 NMD3 UNK ANXA2 RELA PRPF38B NSFL1C AGPAT1 KDM2A RPS24 TMEM126B FNBP1 RPS28 MRPL38 LYRM2 SLC38A10 RPL36 PEX26 OPA1 MFSD1 HLA-DMB MYH9 CC2D1A RPLP0 CFAP410 ING4 RPL18 EIF4H CDC26 TPP2 ZMYM4 AKAP8 CEP164 ZNF576 RPL35 STOML1 PILRB FLOT2 CBY1 COXFA4L2 TRAPPC10 COMMD9 GNPTAB ERCC3 EXOSC10 ANKLE2 THADA PARP2 CXXC1 SELENOO SNRPD3 KRIT1 KCTD1 SRSF11 TFB1M NPHP4 WDR33 CNTROB PDE4DIP GNA12 SETD5 VDAC2 ASAP3 IDH3B ATR DPH5 SSR3 OXSR1 CD44 ZNF76 DGCR8 AKNA

Column: 41598_2024_65035_MOESM2_ESM.xlsx-s_table7-Supplementary_Table_7_LumA-specific_A5_events
Genes (62): FURIN HUWE1 MYL12A SMIM12 SETD5 HIKESHI ACTN4 POP5 NADK TP53 SSR3 HNRNPH1 LRRC75B PSMG4 PICK1 DPH5 USO1 ZNF384 RARS2 EDC4 TFAM IDH3B PRPF38B RPL19 NUP98 LYRM2 DPY19L4 ATR TMEM126A ZXDC TSC22D2 NUP42 PHACTR4 ANKZF1 PPP1CC RWDD2B TIA1 TRAPPC10 DGAT1 NAP1L1 PRR3 UBR5 STAT2 RPL35 EHBP1L1 MRPL16 MFSD1 AGAP3 CYB561A3 HINFP UBA52 TMEM216 PTPRF DMAC1 RPL18A PILRB TRIP6 ANXA4 MTO1 PUM2 TRMT61B PDSS2

Column: 41598_2024_65035_MOESM2_ESM.xlsx-s_table8-Supplementary_Table_8_LumB-specific_A5_events
Genes (51): MPPE1 FNTA MMS19 RPL19 SLC35E2B REPS1 TCF20 PPP6R2 TTC3 POLL CHMP4A WWC1 TMEM63A COQ6 NCOR2 S100A13 CUL4B RPL41 PRMT7 SELENOO IFI27L1 PDCD6 AKT2 OS9 PRR3 VPS37A TMEM126B POLG DRC8 PKP4 WBP1 LRP10 TAMM41 ITGB5 MYL6 NAXD RPLP0 NUP42 DPH5 MATR3 TRMT61B DCAF8 PAXBP1 TMEM101 SPIN1 PRPF38B FBXO44 UCK1 HSD17B8 PILRB TLE5

Column: 41598_2024_65035_MOESM2_ESM.xlsx-s_table9-Supplementary_Table_9_Her2-specific_A5_events
Genes (43): RPLP0 CNOT1 SPOPL IVNS1ABP C1orf162 ATP13A3 TMEM126A ECH1 EIF3C COXFA4L2 GBF1 UBC EIF4H SPON2 CUL4B REEP5 SSR3 GPX4 PDXK PABPC4 SNRPD3 COX7C H2AZ2 CBR4 ELAPOR1 MRRF REX1BD SNAPC5 CCNC TEX10 ILKAP AFMID BCS1L ZPR1 EMC4 CD63 KDM2A MTA1 BLTP2 PACS1 UQCRB TTC7A EIF4G2

Column: 41598_2024_65035_MOESM2_ESM.xlsx-s_table10-Supplementary_Table_10_Basal-specific_A3_events
Genes (98): HMGB1 PDCD2 UBXN1 CFAP410 CXXC1 CD44 PPP4R1 GPX1 ZMYM4 ALOX5 RELA CLCC1 COL18A1 DENND11 ASAP3 IRF6 LAMP1 DHPS BRD1 RNMT CAPN2 SELENOO CNTROB ING4 M6PR CDK10 FAM76B RPLP0 HLA-DMB LOX POFUT2 NSFL1C NCKAP1 ORMDL1 PON2 ZNF384 OPA1 PMM1 THOC2 NDUFB5 RAF1 PCTP RPL18 BEX3 RPL35 GNPTAB BNIP3 STAT2 HIP1R MTMR1 HSBP1L1 CELF1 CPSF7 MFF RBM48 ANKIB1 DMWD ZNF512 AKAP8 TAPBPL DLG1 RNF216 TRAPPC10 SRSF11 ANKLE2 RPS28 REXO1 IDH3B WDR33 COMT PDK3 STOML1 ZNF326 RPS24 TFB1M ZNF76 TOM1 WNK1 GLTP PILRB FTH1 CSNK1E NOTCH3 ZNF195 LRP3 TMEM126B EXOSC10 FNBP1 STK17A MYH9 MMADHC ANXA2 GAS2L1 EIF3G LGALS1 ZXDC SRSF10 OFD1

Column: 41598_2024_65035_MOESM2_ESM.xlsx-s_table11-Supplementary_Table_11_LumA-specific_A3_events
Genes (43): CYB561A3 U2AF1L4 TRAPPC10 TRMT61B MTO1 HNRNPH1 PGS1 CSNK1E EDC4 CPSF7 PTPRF NAP1L1 PCID2 ZNF195 NUB1 HINFP OBSL1 CLINT1 TM9SF3 TRIM33 SRSF10 TIA1 USP36 ATR DHX35 FNBP1 RWDD2B PRP4K IDH3B LRRC75B MAP3K7 PILRB TRIP6 CBY1 NADK HUWE1 STK24 SDAD1 POP5 PITHD1 FLOT2 PHB2 AIDA

Column: 41598_2024_65035_MOESM2_ESM.xlsx-s_table12-Supplementary_Table_12_LumB-specific_A3_events
Genes (25): IMPDH2 CYB561A3 CC2D1B TRMT61B PILRB EXOSC10 SRI MAP3K7 MMS19 BRD9 POMT2 DENND11 ACD PPP1R13B DISP1 MOK MYL6 ZBED5 PPP6R2 FLOT2 UCK1 TTC3 HGSNAT TIA1 COQ6

Column: 41598_2024_65035_MOESM2_ESM.xlsx-s_table13-Supplementary_Table_13_Her2-specific_A3_events
Genes (18): DENND11 KAT7 SRSF7 PIEZO1 CSNK1E NDUFV1 PITRM1 SMNDC1 MYL6 MRPS9 CYB561A3 SUPT20H RPS24 MRPL33 NPDC1 NUPR1 SETD6 IVNS1ABP

Column: 41598_2024_65035_MOESM2_ESM.xlsx-s_table14-Unnamed_1
Genes (28): ARL5A OAT HEXA UXT SNAP23 DPH5 KAT7 TMEM216 ALG14 NADK MYL6 AACS HEMK1 AFMID MOK MTO1 CRYZ SNX17 AUTS2 POLL MIB2 CYB561A3 CTSS PITRM1 VPS37A TMEM248 IRX3 STOML1
